Source: Rummagene, which extracts columns of genes from supplementary tables. Genes are given as human symbols even where the study used another organism, and not in the table's order.

Genes (326): A2M, ABLIM1, ACBD7, ACE, ADARB1, ADD2, ADRA2A, AHNAK, AHSG, AIF1L, AK5, ALB, ALDH1L2, ANKH, ANXA6, AP1S2, AP3B2, APEX2, APOE, APOH, APOOL, ARHGAP18, ARHGAP26, ARHGAP28, ARHGAP42, ARHGAP6, ARHGDIB, ARHGEF28, ARMC9, ARVCF, ASL, ASTN2, ATAD2, ATP1B3, ATP5MC1, ATP7B, AVIL, B4GAT1, BAIAP2, BASP1, BCHE, BCKDK, BCL2L12, BEGAIN, BEND5, BET1, BNIP3, C1orf21, C2orf72, C3, C4A, C7, CA8, CASZ1, CBR3, CD44, CD63, CD9, CD99, CDH11, CGNL1, CGREF1, CHCHD10, CHCHD2, CHGB, CHODL, CHRM3, CHRNA3, CHST7, CKMT1A, CLCN4, CLVS2, CNN2, CNPY4, COA1, COL14A1, COL3A1, COLEC11, COTL1, COX15, COX17, COX18, CPE, CPNE2, CPT1C, CPVL, CREB5, CRYM, CSRP1, CSRP2, DCN, DCX, DEPTOR, DGKI, DIAPH2, DIXDC1, DOCK5, DPP10, DPP6, DSCC1, DUT, DYNC1I1, EBF1, EEF2K, EEIG2, EFHD1, EGLN1, EIF2AK3, ELAVL2, EML6, EPPK1, ETFA, ETFB, F5, FAH, FAM111A, FAM114A1, FAM13A, FAM241A, FANCA, FAT1, FBXL7, FGA, FGB, FGG, FHL2, FILIP1, FN1, FRY, GALNT14, GAS2, GATM, GBP2, GBP4, GBX2, GC, GDPD1, GFRA3, GLI2, GNG2, GNG8, GPC1, GPC3, GPRIN3, GPX8, GRAMD4, GRB14, GUCY1A1, GYG2, HBA1, HBB, HDAC7, HEBP2, HSPA4L, ICAM2, IGSF3, IL17RD, INA, ISLR2, ISOC1, ITGA1, ITGA6, ITGB3, ITGB5, ITIH2, ITIH3, ITM2C, JUP, KALRN, KCTD16, KIF1A, L1CAM, LDAF1, LETMD1, LGALS3, LIMCH1, LOXL2, LRRC8C, LRRN2, LSAMP, LTF, LUM, MAN1A1, MAOA, MAOB, MAP3K1, MAST4, MB21D2, MBNL3, MDH2, MFGE8, MID1IP1, MOB3B, MOXD1, MPV17, MT1F, MTCL3, MYLK, NAP1L5, NAV1, NCALD, NCAM1, NCAM2, NCOA7, NDOR1, NDRG1, NECTIN1, NECTIN2, NEFH, NGFR, NIPSNAP1, NSG1, NTRK1, OTULINL, OXLD1, PALD1, PALMD, PARP9, PCBP3, PCK2, PCLO, PCSK7, PCYT1B, PDGFRA, PDHA1, PDHB, PDK3, PEG10, PGAP1, PGAP4, PHYHIPL, PIR, PITPNM1, PLAUR, PLD3, PLD6, PLEKHA6, PLG, PLOD3, PLXNA2, PNPO, POLA1, POU3F2, PPEF1, PPFIBP2, PPM1E, PPP1R16B, PRKCQ, PROCR, PRPH, PTBP2, PTN, PTPRE, PYCR1, RAB3A, RAP1GAP2, RASA3, RB1, RBM3, RBP1, RBPMS, RELN, RET, RFTN1, RGS3, RIT1, ROMO1, ROR2, RP2, RPS6KA6, S100A6, SCG2, SCN9A, SDC2, SEMA6D, SFMBT1, SFRP1, SFXN4, SGSM1, SH3PXD2A, SLC22A17, SLC6A2, SLIT3, SNTB1, SORBS2, SORBS3, SORL1, SPATA33, SPIN2B, SRGAP1, SUPT20HL2, SYDE1, SYNPO2, SYT9, TAGLN, TAPBP, TBX3, TEAD2, TENM4, TF, THSD7A, TJP2, TLE3, TMEM100, TMOD1, TMT1B, TNS3, TP53I3, TPBG, TREX1, TRIM16, TRIM4, TRIO, TSPAN18, TSR2, UNC5B, UNC5C, UQCC6, USP11, VAT1L, VGF, VTN, YBEY, ZCCHC24, ZNF185, ZNF423
Column: media-1.xlsx-2A-_Proteome-Gene_Name

Genes (299): ABCB1, ABI1, ABLIM1, ACIN1, ACLY, ADD2, AFDN, AGFG1, AHCTF1, AHNAK, AHSG, AIFM1, AKAP5, AKT1S1, AP1AR, AP3B2, ARAF, ARFGAP2, ARFGEF1, ARHGAP11A, ARHGAP17, ARHGAP32, ARHGAP6, ARHGEF2, ARHGEF28, ARPP19, ARVCF, ATP7A, ATRX, ATXN2L, BAG3, BASP1, BCCIP, BCL2L12, BCL9L, BEND5, BLTP3B, BOD1L1, BRCC3, BRD1, BRI3BP, C11orf96, CARMIL1, CCDC102A, CD46, CDIP1, CEP170, CHRM1, CHTF18, CIC, CLASP2, CLVS2, COPA, CRNKL1, CSNK1D, DACH1, DACT3, DBNL, DCLK2, DCX, DDX17, DDX20, DDX52, DEPTOR, DGKH, DIDO1, DIP2B, DNAJC2, DNAJC6, DNM1, DNTTIP1, DOCK7, DPY19L1, DSN1, DYNC1LI1, E2F8, EEF1G, EEPD1, EIF2AK3, EIF4EBP2, EIF4G1, EIF4G2, ELOA, EPS15, ESYT2, EYA1, FAM117B, FAM13A, FOXI3, FOXK1, FOXP4, FRY, GAB2, GAPVD1, GAS2, GDAP1, GIGYF2, GJA1, GOLGA4, GPI, GPRIN3, GSK3A, GTF2F1, H2BC21, H4C1, HAUS6, HECW2, HIRIP3, HMBOX1, HMGB1, HMGCR, HMGN3, HMOX1, HMX3, HSP90AB1, HTATSF1, ID4, IRS2, IRX5, IWS1, JPH1, JPT2, KAT6A, KCNQ5, KDM3B, KIF13B, KIF1A, KIF24, KIF26B, KIF4A, KMT2A, KNL1, LIMCH1, LUC7L, MACO1, MAP1B, MAP2, MAP2K4, MAP3K1, MAP4, MARCKS, MARK2, MARK3, MCM2, MCM3, MKI67, MORC2, MRTFB, MTCL3, MTOR, MYCN, MYO9B, NAB1, NAV2, NCAM1, NCBP2, NCOA7, NDRG2, NEFH, NFIB, NFIX, NGFR, NHSL2, NOSIP, NPAT, NUMA1, NUP54, OSBPL3, OSBPL6, OSBPL7, OXSR1, PACS1, PALLD, PASK, PDE4B, PDE4D, PDHA1, PEA15, PFKP, PHF14, PHF2, PHKB, PHYHIPL, PKN1, PKP4, PLCB3, PLEKHA6, PLXNA2, PNISR, PNN, PPFIA1, PPFIBP2, PPHLN1, PPP1R12A, PPP1R12C, PPP1R13B, PRKAA1, PRKCI, PRRT4, PTPN12, R3HCC1, RAB13, RAB23, RAB29, RB1, RBM22, RC3H2, RET, RFC1, RFTN1, RIF1, RNF25, RPGR, RPS17, RPS20, RPS6, RPTOR, RTN1, SATB1, SCAF4, SCD, SEC22B, SETD5, SF3B1, SH3GL1, SH3PXD2A, SHOX2, SHROOM3, SIPA1L1, SLC12A2, SLC2A4, SLC39A6, SLC4A7, SLC6A15, SMARCA4, SMG7, SMO, SNAP29, SNX17, SPAG9, SPECC1, SPECC1L, SPTBN1, SRRM2, SRSF7, SSTR2, STIM1, STK10, STK39, STOML2, SUPT16H, SYDE1, SYN1, SYNM, SYNPO2, TACC2, TAF12, TAGLN2, TAOK3, TBC1D5, TBX3, TCF4, THRAP3, TJP1, TJP2, TLE3, TLE5, TMEM237, TMF1, TMPO, TMX1, TNIK, TNS3, TOP2B, TP53BP2, TPR, TRIO, TRIP10, TRRAP, TTC14, U2SURP, UNC5B, URI1, UVRAG, VIM, VIPAS39, WASHC2A, WDFY3, WDR43, WDR44, WDR7, WIZ, ZC3H11A, ZC3HC1, ZNF423, ZNF608, ZNRF2, ZYX, ZZEF1
Column: media-1.xlsx-2A-_Phospho-proteome-Gene_Name

Genes (16): COA3, COA5, COA7, COX15, COX17, COX5B, COX6A1, COX6C, COX7A2, COX7C, COXFA4, HIGD2A, MT-CO1, MT-CO2, MT-CO3, SURF1
Column: media-1.xlsx-2D-_Complex_IV_subunits_chap-Gene_Name

Genes (10): ACLY, ARHGAP11A, DDX17, ITGB5, PDHA1, RB1, RPTOR, SATB1, SDC2, TRIO
Column: media-1.xlsx-2E-_All_Proteome_gene_ontology-Genes

Genes (10): ARHGEF28, GAS2, GPC1, ITGA1, PDGFRA, PDHA1, PDK3, RPS6, SEMA6D, TRIO
Column: media-1.xlsx-2E-_All_Proteome_gene_ontology-Unnamed_6

Genes (11): ACIN1, ARHGDIB, FAM13A, GPC3, ITGA1, MTOR, PDHB, PDK3, SORBS3, SYNM, TAGLN
Column: media-1.xlsx-2E-_All_Proteome_gene_ontology-Unnamed_7

Genes (11): ARHGAP18, ARHGEF2, CHRNA3, DCN, EBF1, EIF4G1, GSK3A, L1CAM, MYLK, PDHB, PRKCQ
Column: media-1.xlsx-2E-_All_Proteome_gene_ontology-Unnamed_8

Genes (8): ABCB1, ARHGAP28, ARHGAP6, DNM1, HMGB1, JUP, L1CAM, PCK2
Column: media-1.xlsx-2E-_All_Proteome_gene_ontology-Unnamed_9

Genes (7): ARHGAP26, DNM1, ITGB5, LUM, RPS6KA6, SRGAP1, TJP2
Column: media-1.xlsx-2E-_All_Proteome_gene_ontology-Unnamed_10

Genes (5): ARHGAP6, COL3A1, MAST4, PTN, RPS6KA6
Column: media-1.xlsx-2E-_All_Proteome_gene_ontology-Unnamed_11

Genes (5): ABLIM1, COL3A1, HMGCR, NUMA1, SYDE1
Column: media-1.xlsx-2E-_All_Proteome_gene_ontology-Unnamed_12

Genes (5): ABLIM1, ARHGAP32, ARHGAP6, RGS3, TPBG
Column: media-1.xlsx-2E-_All_Proteome_gene_ontology-Unnamed_13

Genes (353): ACACB, ACAT1, ACAT2, ACOX1, ADA, ADORA2A, AFMID, AGXT2, AKT1S1, AKT2, AKT3, ALDH2, ALDOA, AMDHD1, AMPD3, APOE, APRT, ARF5, ARID2, ASCL1, ASH1L, ASL, ASNS, ATF4, ATF7, ATG101, ATG2B, ATP5F1D, ATP6V1F, BAD, BCL2, BLK, BRCA1, BRCA2, BRCC3, BRIP1, BUB1, BUB1B, CACNA1A, CACNG3, CAD, CAT, CBL, CCNA1, CCNA2, CCNB2, CCND1, CD19, CD276, CD28, CD40LG, CD63, CD68, CDC20, CDCA5, CDCA8, CENPA, CHMP2A, CHMP6, CLOCK, CLSPN, CMKLR1, COG7, COL4A1, COL6A1, COL6A3, COPS6, COX14, COX5B, COXFA4, CPT1A, CTCF, CTPS1, CTSD, CTSS, CXCR6, DDC, DEPTOR, DERA, DGUOK, DTL, DUOX2, ECHS1, EGFR, EHHADH, ENO1, EPC1, ERCC6, ERN1, EXO1, EZH2, FABP5, FAH, FANCA, FANCD2, FANCI, FASN, FCF1, FDXR, FGF1, FH, FNIP1, FNIP2, FOLR1, FOXM1, FOXP3, FTCD, G6PD, GABARAP, GAPDH, GAPDHS, GAPVD1, GART, GATM, GBA1, GDA, GLRX, GLS, GLUD1, GMPR, GMPR2, GNS, GOT1, GPI, GPX1, GPX4, GTSE1, GUSB, H6PD, HACD2, HADH, HEXA, HEXB, HIF1A, HIF3A, HJURP, HK2, HLA-A, HLA-C, HLA-E, HMOX1, HPRT1, HSD17B8, HSF2, HSPA2, HSPA4, HSPE1, ICOS, IDH1, IDH2, IDH3A, IDH3B, IDNK, IL7, IMPDH1, IMPDH2, ITGA1, ITGB5, JAK2, KANSL1, KIF2C, KLRD1, KMT2A, KMT2E, KPNA2, KRAS, KRT1, KYAT1, KYAT3, LAMB1, LAMC1, LAMTOR4, LDHA, LDHB, LEPR, LTA4H, MAP1LC3B, MAP2K2, MAP3K12, MAPDA, MAPK1, MAPK8, MAPK8IP1, MAPT, MAT1A, MAT2A, MKI67, MLYCD, MPC1, MSH2, MSRB2, MTOR, MYBL2, MYC, MYCN, NADK2, NCAPH, NDC1, NDUFA12, NDUFA6, NDUFA7, NDUFB1, NDUFB11, NDUFB2, NDUFB4, NDUFB7, NDUFS7, NEDD8, NEU1, NFKB2, NGFR, NME1, NOD2, NOX4, NPM1, NPR2, NQO1, NR2F1, NRAS, NT5E, NUP205, NUP62, OAT, ODC1, OGDH, PCK2, PCLAF, PDGFRB, PDHA1, PDK1, PDK2, PDK3, PDK4, PDP1, PDPK1, PEBP1, PFKL, PFKM, PGAM2, PGD, PGK1, PGM2, PHGDH, PIK3CA, PIK3R1, PIK3R2, PIK3R3, PKLR, PKM, PLA2G15, PLCG1, PLK1, PNP, POLE, POLR2A, PPAT, PPM1A, PRDX1, PRDX5, PRIM1, PRIM2, PRKAA2, PRKAB2, PRKCG, PRKN, PRPS1, PRR5, PSAT1, PSMA3, PSMB1, PSMB10, PSMB3, PSMC1, PSMD13, PSPH, PYCR1, PYCR3, RAD51, RAD51AP1, RBBP5, RBKS, REST, RICTOR, RIMKLA, RPL23, RPLP0, RPS6KB1, RRAGC, RRM1, RRM2, SCD, SERINC1, SHMT2, SLC16A1, SLC16A13, SLC16A2, SLC16A6, SLC1A5, SLC25A1, SLC2A1, SLC2A14, SLC3A1, SLC3A2, SLC6A12, SLC7A11, SLC7A5, SOD1, SOS2, SOX2, SPIB, SQSTM1, SREBF1, SREBF2, SRM, SRR, STAM2, STAT1, STAT3, STK3, TALDO1, TBK1, TCL1A, TECR, TFAM, TFRC, TIMELESS, TK1, TK2, TLK2, TLR10, TLR7, TNFRSF4, TP53, TPX2, TXN, TXNRD1, TYMS, UBB, UBE2C, UBE2T, UCK1, UCK2, UMPS, UPP1, UQCR10, UQCRQ, VEGFA, WDR45, XRCC2, ZNF136, ZNF253, ZNF91, ZNF93
Column: media-1.xlsx-S2B-_Metabolic_Transcripts-Gene_Name

Genes (14): AKT3, BDNF, EGFR, FGF2, FNIP1, FNIP2, IGF1R, MAPK1, MAPK3, MTOR, MYC, PRKCG, RASGRP1, RRAGC
Column: media-1.xlsx-S2C-_mTOR_annotated_transcripts-Gene_Name

Genes (5): GPI, LDHA, PDGFRB, PNP, SREBF1
Column: media-1.xlsx-S2D-_Met_Transcripts_Down_KEGG-Genes

Genes (5): FASN, MYC, PGK1, PIK3R3, UMPS
Column: media-1.xlsx-S2D-_Met_Transcripts_Down_KEGG-Unnamed_8

Genes (5): HEXB, NGFR, PLA2G15, PRKCG, SLC7A5
Column: media-1.xlsx-S2D-_Met_Transcripts_UP_KEGG-Genes

Genes (5): CD63, G6PD, HEXA, MAPK1, SLC7A5
Column: media-1.xlsx-S2D-_Met_Transcripts_UP_KEGG-Unnamed_6

Genes (5): GUSB, HEXB, LAMB1, PGAM2, RRAGC
Column: media-1.xlsx-S2D-_Met_Transcripts_UP_KEGG-Unnamed_7

Paper: PMC11419079
